Source: Rummagene, which extracts columns of genes from supplementary tables. Genes are given as human symbols even where the study used another organism, and not in the table's order.

Genes (1806): LSP1, HNRNPUL2, TJP1, UFL1, SLC20A2, RBM25, AMPD2, ZNRF2, CCM2, CDC37L1, DTX3L, CCNY, ADAM22, MAP3K7, KIF1B, TLN2, ANAPC4, PIK3C2A, SMIM5, SERPINB6, ARCN1, HPS5, ASMTL, LEMD2, DBT, MON2, ARRB1, PTPN11, GPR155, ARFGAP2, RASA3, MAP2K2, FBXL20, PKN2, IQGAP2, TNIP2, GIPC3, HARS2, ZYX, SGK3, TNFRSF19, MAPK14, SETD3, USP14, LEO1, TMOD3, PPP3CB, DIAPH1, PAK2, MCM3, TOM1L2, RTN3, CLTC, MYCBP2, SYAP1, LARP1B, PI4K2A, RNF14, ARHGEF6, MICAL3, KRT27, TSSC4, SYK, JPT1, NELFE, MBP, GIGYF2, PPP1R3E, MYO5A, KXD1, NUP88, PTPN7, EIF4G2, STX11, AKT2, EHD1, INPPL1, CMTM6, ADAM9, KLC4, ATP2B1, INPP5D, TMEM245, GPI, IMPDH2, SH3GLB1, CNN3, VDAC2, OSBPL8, TOM1, SEPTIN6, TADA3, GSN, ITGA2B, ARK2N, BCKDK, EIF5B, RSU1, NCK1, MCTP1, ACTR2, AMOTL1, LSM14A, STX4, PRKCQ, EHBP1L1, VIM, SYNM, EEF2, CNNM4, PTGES3, TP53BP1, BIN2, CD84, HECTD4, SMC3, FERMT3, CEP128, KPNA4, UMPS, APOB, YOD1, WDR59, PSMD11, PTK2, PHKB, CEP41, LARP1, MIA3, PGRMC2, WIPF1, TMEM40, MAPRE2, MTDH, NECAP2, PDE3A, FRMD8, MPP1, PLEKHG3, ATN1, CYFIP1, SLC12A2, C16orf54, ZC3H12C, CTTNBP2NL, OSBPL5, NES, UFD1, CARD9, PACS2, FGB, TOMM70, MAP2K6, COPA, GTPBP1, NCOA1, RAB8B, LZIC, CEP131, PARG, NAA30, PFKP, PATL1, NDUFB4, YWHAG, PGD, RHEB, STX7, PDS5B, RAB9A, ARPC5L, RALGAPA1, RAB32, CUL9, CLU, CCDC9, UBR1, SH2D4A, TPD52, BICD1, MYO9B, AFF4, KATNA1, NOLC1, SVIL, FOXO3, TMEM102, NCOR1, MAPKBP1, DOCK1, GMIP, RIOK1, RANBP3, C1orf116, PITPNM2, VAV3, RABGEF1, PPME1, MAVS, APEH, IPCEF1, CDV3, ABI1, ANKIB1, CNOT2, CD40, AGAP3, AVPR1A, AIFM1, STAT3, SCAMP3, TEX2, TMEM63B, FGA, EIF2B5, UTRN, RANBP10, GPSM3, SSX2IP, APBB1IP, MARF1, LRMDA, STK32C, DTD1, SLC2A3, PTPRJ, GIPC1, USP47, REEP4, CTDSPL, TLE3, SNRNP200, OPTN, PPP2CA, ZNF185, CRK, RETREG2, SPTBN1, BAG6, CXorf38, VPS13D, ASAP2, RAF1, EIF4B, WDR81, FAM234A, DMXL1, RNF31, PPP6R3, HSP90B1, PLEKHM1, IL16, RGCC, APRT, PTPN6, DCTN2, LIMD1, STX12, TGFB1I1, ADD1, EPB41L3, NEK4, MTMR2, EML3, WNK1, ITCH, ATG16L2, OSBPL6, FCER1G, MAP7D1, BCR, RRBP1, TCF20, NEDD4, NSFL1C, TECPR2, RBM33, ACOX1, LRBA, SLC44A1, ATG4D, GCC2, RAB5B, BIRC2, PTPN1, PRPSAP2, DNAJC1, MZT2B, DNAH3, TPI1, PRKAR2B, VPS11, EFNB1, FAM227A, GAB3, ELMO1, FES, LPAR5, LSM12, CDK18, GAB2, TFG, PLCB1, SKAP2, FN3K, MAPK8IP3, F5, CAD, ARHGAP6, ABLIM1, SNX24, STRIP1, RAD9A, TBC1D14, ARHGAP4, LRRFIP2, ZFAND2B, SH3BP5, ATP6V0A2, AKAP5, PCSK9, ERMP1, BLTP3A, STIP1, EMD, BTK, PRUNE1, ACLY, DNAJB6, NSMCE3, CRTC3, VCL, DKC1, TMF1, SND1, TARS1, FRMD4B, CLIP1, PIEZO1, ITPR1, PHACTR4, KPNA1, FBXW8, MPRIP, TFE3, TBC1D25, DICER1, PRR14, L3MBTL1, PEX19, RETREG3, PGM2, ARHGAP21, ORAI1, PSEN2, CDC26, NUFIP2, NAP1L1, MGMT, STK26, MAPKAP1, USO1, FAM53C, SACS, ACTN2, RMDN3, C2CD5, USP5, MDH1, GCSAML, HYCC2, EPS15L1, STK3, FHOD1, TAB2, C2CD2L, BICD2, DENND4C, DCP1A, ARHGAP17, EIF3J, MVD, PLG, SH3BP1, NCOR2, MARCHF2, RPS28, KCMF1, WASF1, DLGAP4, TBXA2R, FCHO2, ZFYVE26, ZDHHC5, MCM2, ANKLE2, FKBP15, ENO1, TNK2, TRIM3, MAP3K2, LAT2, NMT1, VCPIP1, NECTIN2, RANBP2, LRCH1, MATR3, CAST, ARPC5, PKP2, M6PR, PACC1, SPRY2, PRKACA, OSBP2, PGM1, ANK1, APOE, PPA2, RUBCN, DEPDC5, RAB30, C6orf47, IRS1, CCRL2, APC, QSOX1, MTHFR, ARHGAP9, PLEK, ITGA2, VPS13C, HPS4, RNF123, SGTB, GTF2F1, WBP1L, SH3KBP1, HABP4, PDAP1, USP7, FKBP3, ITSN1, DCTN6, GSS, TWF1, NBAS, RADIL, MACF1, MLEC, SCRN2, ABHD13, PGM2L1, LTB4R, DNAJC17, GP1BB, FKBP5, OGFR, VEPH1, HIRIP3, GPD2, TCP11L1, G6PD, PIK3R6, BAZ1B, SEPTIN9, UIMC1, MCF2L, CRKL, ARFGEF2, PI4KB, PRKACB, ADORA2A, PKN1, OSBPL3, WIPF2, SLC35D3, TRAF6, ATXN1L, PHACTR1, PARD3, KANK2, USP15, PIK3AP1, DENND2C, CHMP2B, CHKB, TNFRSF14, RIPK2, CUX1, PLIN3, MAF1, HSD17B4, TAOK1, PRR12, GRAP2, RIPOR2, FLNA, PIK3C3, MPST, AR, SMTN, RASAL3, HLCS, C9orf40, STRN3, ALG3, TAOK3, KNG1, SFT2D2, ATXN2L, SPIRE1, MFF, AP3D1, SLC43A1, KIAA1549, VAMP8, TREML1, SPP2, ARFGAP1, ALS2, MARCKSL1, DBNL, PDXDC1, SLC16A1, ULK1, ZSWIM8, TGFBR2, TRIO, PIKFYVE, EIF4EBP2, SHC1, SEPTIN7, CALD1, SEMA4B, MTSS1, SGTA, RGS19, OXR1, TMEM11, HDLBP, LMO7, NEK3, AGAP2, CDC42BPB, TOPBP1, F2RL3, DCAF8, TRMT1, DAPK2, ATP2A3, TNIK, OTULIN, STK39, PDLIM5, SSB, GOLIM4, ARHGAP1, BRAF, ALB, RAB7A, LDLRAP1, VPS13B, ANKRD13D, PLEKHA7, ACTR10, STXBP5, SH2D3A, CIC, LY6G6F, CROCC, CLTA, ARID1A, EBAG9, CAMK1, TAB1, RALBP1, WDR7, UBXN7, SRSF11, TSC22D4, SQSTM1, SPTA1, VAMP7, NPLOC4, TBC1D1, ZNF511, ITPR2, BTN3A2, HTT, STON2, EIF2S2, PCM1, GOLPH3, WDR77, ACBD4, DOCK10, PLEKHA3, CCZ1, ATP11C, PRKAR2A, PPP1R14A, DDX54, CYTH2, CTTN, COPB2, RGL2, STX1A, PALM2AKAP2, ZMYND8, TALDO1, CTPS1, CCDC43, FBXO42, CRTC1, AIF1, MRPS31, ATP11A, ITGB3, SYTL4, CLIC1, CCDC9B, SEC22B, MFAP3L, FILIP1L, CLDN3, TACC3, ATP8A1, NF1, TEC, LYSMD2, CCDC88B, SLX4, CTIF, MAGED2, TJAP1, BCLAF1, WDR62, CDH10, SELP, TET2, CMTM3, DOCK8, PLCB3, PRDX6, ERICH1, VIPAS39, RPS6KB2, SELENOP, MAP1A, BLTP2, RABEP2, VPS50, MSN, CA2, PSD3, TMC8, SH3PXD2B, SSH2, GOLPH3L, PDLIM7, IRF3, CTR9, FAF1, F2R, DOCK5, RPTOR, SAV1, IRF2BP1, LTAP1, NR3C1, NEK9, SOS2, CASS4, ARHGAP25, SLC8A3, SLAMF6, AFTPH, RPS6KA3, TRAPPC14, SHANK2, GP1BA, ADCY6, MPHOSPH8, ESYT2, PTPRA, EXOC1, CDH6, EIF6, DOK2, CYLD, TAGLN2, ARHGEF12, PACS1, PLCB2, RASA1, SRSF7, ZC3H15, OTUD4, NFATC2, FIS1, SEC31A, EFS, IRAK3, CEP250, LCP2, ARAP1, NDE1, CDKN1B, BCL2L13, PRKCA, PRKD2, BZW1, CLNS1A, RNF214, PSMF1, SRSF9, KIAA0513, DGKZ, HDAC5, RIPK1, TSG101, SLC9A9, EIF2A, GLS, NCKIPSD, MFSD6, EIF4ENIF1, AHSG, CAVIN2, RIPK3, STRIP2, SZRD1, CXCR4, MSH6, DCP1B, PLEKHA5, FXR2, VPS4A, MTMR12, WDR26, NEK1, PAK4, HDAC6, PCNP, STIM1, PRR5, WDR13, FRMD3, NCBP3, FLII, ZBTB7A, PDCD4, ANK3, CMIP, CDS2, PPFIA3, UNC45A, WDFY3, SLC35H1, IRAG1, CRTC2, RNF146, OGA, PTK2B, PRRC2C, CLIP2, GFPT1, FAM177A1, HEATR5B, PRPS2, TTYH3, BNIP3L, DENR, APOL1, TOP2B, CDC23, ELF1, RBM14, LRCH3, EXOC8, PPP6R2, ARHGEF18, TRAPPC10, ABL1, PLXNB3, SCRIB, SCARF1, PRKCD, TMEM163, TBC1D5, PLCB4, TRIM25, SRRM2, VAMP5, AGAP1, ASPSCR1, DUSP28, SCYL2, FAM117B, FOXO1, PRKAB1, DAPP1, OSTM1, SRC, ZNF189, PYM1, PPP2R5D, CCDC6, PTAFR, UCHL3, LIMK1, AMOTL2, STXBP2, WIPI2, FGD3, USP4, FIP1L1, TBC1D22A, AAK1, MINDY2, PCTP, PA2G4, SIK2, CD2AP, CHMP6, ROCK2, LIN54, ACIN1, SNN, DOK1, PLCG2, COX7C, DYNC1I1, MPIG6B, MAP2K4, CETN2, TBC1D9B, CD2BP2, STRN, SUGT1, PCNX3, PAG1, BLTP1, SPTB, TAB3, ARMCX3, PIP4P1, PDHA1, TOM1L1, SMIM1, TRAF7, CSNK1G3, TTC1, MYO18A, MTPN, LIMS1, SIRT2, CABLES1, CEP162, MINK1, NFATC1, RNF34, MAP4K4, EI24, BANK1, EEF1D, NFX1, FER, MEF2D, LASP1, MAST4, HSPB1, NAA10, CCNYL1, BIN1, DOCK6, GRAMD1A, EIF4G3, SGPP1, DNAJC6, STAT5A, MYH10, PABIR2, F11R, TRIM35, TBC1D4, U2AF2, NRBP1, CLDN5, MAP1B, UPF2, RELCH, ARHGAP10, AXIN1, RIN1, TMEM87B, BLTP3B, DIP2B, PTPN12, MAP3K11, OSBPL1A, AGTRAP, RHBDF2, PPP1R37, GAPDH, TOR4A, MAP4K2, PPP2R5E, SMC4, SAXO6, UBE2F, PDCD5, STAT5B, CTNNA3, GSK3A, HS1BP3, UBA1, LBR, MYO18B, HELZ, KLC1, CNKSR3, RTN1, GIT1, CTNNA1, OSBPL11, SKIC2, ANP32B, PSMD4, FMNL1, ANKRD33B, RAP1GAP2, SOS1, KIF13A, STOM, ARHGEF7, RCHY1, CANX, AKAP19, EVL, DNM3, MINDY1, ARHGEF17, MEF2A, WHAMM, STK4, ISCA1, CAMSAP1, MMRN1, MFSD2B, SPECC1, EIF2AK4, GYS1, DOCK7, RB1CC1, IRS2, RAB5A, CCDC167, KTN1, RALGAPB, CNOT12, PIP5K1B, CLN3, EXOC3L4, MADD, CAMK2D, RHBDD1, PRKAR1A, MAP3K4, PSMA5, PLA2G4A, ACAP2, NAF1, SYNJ1, RICTOR, PI4K2B, SSH1, ARPC1B, PSIP1, CARHSP1, PPP1R16A, FN1, RRAS, NUDT3, CAT, WWC3, TNS1, LLGL2, SHANK3, CLN6, MYH9, KRT1, TMEM63A, TEP1, KPNA6, LIG1, CHMP3, DOCK2, APPL1, PARVB, G3BP2, TRAPPC9, BMP2K, LYSMD3, LRRC8D, NUP214, DBN1, STK11IP, WAS, OSER1, PSD4, WDR20, TREX2, GBP5, ARHGAP32, PTTG1IP, STAT1, SEC14L5, EIF2S1, EDC3, MKNK1, LAMTOR1, LST1, RABGAP1, GABARAPL2, TESK1, PPM1B, H1-10, AFAP1L2, TRIP10, DMWD, MTOR, USP10, NT5C3A, SNRK, VAMP4, HDAC7, SPAG9, SNAP23, ARHGAP5, RTKN, AKAP12, ENSA, TRAFD1, UBXN6, WDR37, DYNC1LI1, EPRS1, DMTN, ZFPM1, RAB8A, IMPA1, CAPZB, UBE2J1, JCAD, KIF13B, SLMAP, ABCC4, OTUD5, VPS4B, CORO1C, CCDC86, SCFD1, ALAD, GPN1, PDIA6, RNF11, IQSEC1, NAPA, SNX11, STRADA, BORCS6, CBX3, PRICKLE1, CBL, YWHAE, UBAP1, SEPTIN5, CMYA5, HIVEP2, DNMBP, SF3A1, RAPGEF6, BET1, NCAPG, NUMA1, LIMA1, IKBKG, ERC1, PHACTR2, PROSER2, LRRC47, SCAP, BLOC1S4, FAM120A, BET1L, NRBP2, RIPOR1, TACC1, DENND4B, TPD52L2, PITPNC1, SLC9A7, PFDN4, MICALL2, PURA, SLC35A5, MTSS2, MTFR1, MTCL1, COG5, AFAP1, PPP1R12C, WRNIP1, XIAP, TNFAIP3, PPIP5K2, MAP4, HSP90AA1, ARHGAP18, LDHA, HCLS1, KIAA1143, PSMD3, STMN1, CDCA3, ABCC3, SPECC1L, CHMP7, RAB3A, PNPLA6, BCL10, N4BP1, CLEC16A, SNX15, RAD23B, VDAC1, SNX17, MTMR3, UBE2O, DAAM1, MTFR1L, XPR1, RUFY1, DOCK11, TRAPPC12, PAN3, NCK2, DAB2, PSEN1, MIGA2, NT5C, ZC3HAV1, FAM91A1, ZFYVE19, STRN4, MRTFA, PRKRA, NEDD4L, CASC3, GPS1, RAB27B, UBR4, R3HDM1, TBC1D10A, ADRA2A, CCDC88A, LAT, CFAP410, RILPL1, EPN1, P2RY12, RAB37, MICAL1, JOSD1, GRB10, TOP2A, KIDINS220, VPS13A, TXLNA, HDGF, ERBIN, ZRANB2, RGS14, RIPOR3, ZFYVE27, TRPC6, SSH3, SF1, RAPGEF2, DLG1, GMPS, RNF20, SLC25A1, HTR2A, PBX2, TTC7B, APOA4, TBC1D15, NAA38, MARCKS, VPS26B, AKT1S1, ADAM17, NBEAL2, LGALSL, KIF1C, CNST, GCFC2, STAM, COMT, KIAA1191, BACH1, RFLNB, PBDC1, PPP1R3D, PFKFB3, EEF1B2, CTNND1, WASF2, WAPL, VAPB, PIP4P2, CCS, MAP7D2, SLC4A2, TEX264, PGK1, OGFRL1, ESYT1, GAS2L1, SEC62, PLEKHG2, WASL, APBA3, CHAMP1, C17orf75, PPAN, PRRC2A, USP31, ABI2, KRT13, UBAP2L, C11orf96, STX16, PHLDB1, TBC1D17, CLASP2, MLC1, SPATA2L, SEPTIN4, MAP3K8, CUL4B, NIBAN1, FAM117A, HEXIM2, EHBP1, OXSR1, CCDC97, EDAR, CCPG1, ABCB6, MON1B, TRPM7, KPNA3, CLIC4, EIF3A, SLC39A6, BAG4, PPP1R7, IGF2BP2, VSIR, LATS2, USP8, MTM1, PCBP1, ARHGEF3, GSK3B, TPM3, YRDC, ARAF, UBASH3B, TGFB1, DNAJC5, CCND3, PPP1R18, ZNF687, ITPKB, TREX1, CFL1, MAP1S, REPS1, EIF3D, APOBR, MYCT1, SH3GL1, HAUS6, RIC1, SEC61B, RPS3, MYO9A, DNAJC2, UBL7, RET, MICALL1, NFKB1, PIP5K1C, TSC2, LARP4B, DOK3, DGKD, GATAD2A, ROCK1, SNX29, FAM110B, CBR1, KIF12, UNC13B, PHC3, UNC13D, HSPA5, AP1AR, ILK, PROSER1, SIK3, FOXK1, CLASP1, KCNA3, RILP, TOMM20, VPS9D1, KLC2, LIPE, R3HDM2, KIAA0930, OBSL1, PRKAB2, RMC1, NCOA7, AP3B1, SAMD14, DEF6, HDAC4, PARP9, PPIP5K1, TSC1, PFKM, KMT2C, PLEKHO2, ITPRID2, ARPP19, OSBPL7, LENG1, REEP3, AKT3, CAMKK2, ABCF2, MAP4K5, STUB1, RPH3AL, ABLIM3, CLEC2L, CARMIL1, ARHGAP12, PPFIBP1, F13A1, EPS15, FLCN, AKAP10, ADD3, UNK, PML, AP1S2, SHARPIN, CASKIN2, MIB2, SNTB1, C1orf226, GRB2, SPTAN1, ITIH2, HSPA4, RAB3GAP1, MAP3K1, GPATCH2, PECAM1, CSNK1D, KIF26B, REPS2, ANKRD63, FHL1, RGS18, IL17RA, PPP1R12A, PHKG2, LMNA, GNL1, VWF, PPP1R35, PEA15, UBE4B, PRRT3, GORASP2, HECTD1, NFATC2IP, PYGL, PUM2, PLEKHO1, RASGRP2, WASHC2A, PAK1, MAP3K5, CLINT1, TPMT, SLAIN2, SLC25A20, PKD2, ACAP1, EML4, ITGB1BP1, ANKRD28, TCP1, SORT1, CERS2, RALGPS2, C3, AKAP13, INPP5B, C1orf52, MON1A, RALGAPA2, LDHB, CCDC92, PRKCB, SSBP1, RPS6KC1, EEF2K, ITSN2, PABIR1, JPT2, CPNE3, EIF5, PGM3, EHD3, SERPINB1, GDAP1, PPP1CA, PSMA3, BAD, CDK17, ARFGEF1, OSTF1, UBN1, TC2N, MDH1B, CCSAP, HSP90AB1, C19orf33, FTH1, CD99, KRT2, ATP13A1, ZMYM3, WDR11, MAP2K3, PPP1R9B, CYBRD1, EXOC4, BNIP2, TMX1, ASAP3, PLEC, PHIP, STK38, ARHGEF2, ARFIP1, USP24, EPB41, PLPP6, METAP2, PRR5L, TP53BP2, DTX2, CORO1A, RFTN1, GPCPD1, UVRAG, INF2, FEZ2, PTPRCAP, DNM1L, EEIG2, ARHGAP15, ASAP1, TJP2, IRF2BP2, FAM110A, TXNL1, CDC42BPA, DMXL2, SRGAP1, GIT2, SHTN1, TMCC2, MAP2, SALL2, FYN, USP20, BCAS3, PLEKHF2, BRAP, TBC1D10C, EPB41L2, BRD4, G3BP1, USP9X, ENAH, OSBP, MAPKAPK2, PSMG1, CDK14, RILPL2, EMILIN1, ZZEF1, RBSN, PAN2, ABCC1, BNIP3, CFHR2, CLDN12, XK, ZRANB1, CRACD, USP6NL, KSR1, WWP2, BABAM1, AFDN, SH3PXD2A, CCP110, TLN1, KAZN, MARK3, NUMB, PURB, SNTB2, STT3B, HNRNPK, CEP170, MYLK, DYNC1LI2, SH2B3, PRICKLE2, BORCS8, SKI, SERINC1, DNAJC8, SIPA1, FAM174C, LYST, GTF2I, ARPC3, LUZP1, SPN, NUCKS1, ZMPSTE24, ATG9A, INPP4B, TSPAN32, RFFL, EIF3K, PSMD2, USP39, ANKRD17, S100A9, CAMK2G, DNAJB1, RRAGC, VTI1B, GPATCH2L, SRRM1, RTN4, LRRFIP1, RCSD1, PDZD2, ENDOD1, ATP2A2, ARHGEF1, CD226, UCK1, NSF, YTHDC2, FYB1, FLOT1, CSRP1, GOLGA4, HNRNPC, TMEM44, LYN, IRS4, SLC9A1, SPEN, AGFG1, MARK2, GAPVD1, MARK4, CAP1, SNX2, PAWR, ARMC10, TBC1D23, BLOC1S3, EVA1B, STIM2, SERINC3, NUDC, FNBP1L, TMEM115, SV2A, TMEM94, NF2, DHX29, SEMA4D, SLA, THBS1, RBM17, LPIN2, VAPA, VASH1, NAGK, FRY, TBC1D10B, IL6ST, NARS1, PKN3, KIF2A, MCFD2, NFATC3, PTPN18, GBF1, RASAL2, HDGFL2, TTC39B, UBXN2B, SYNRG, DGKG, NOAZFP, IRAG2, NHERF1, RNF213, PEX14, SH3BP5L, EXOC2, FGFR3, SH2B2, ABTB3, BRD3, VPS18, DENND3, ARHGEF10, ARHGDIB, DTNBP1, ANKS1A, PTDSS2, SERPINC1, STARD8, TRIM56, DNM1, PKM, PFKFB2, CSTF3, FGG, TMCC1, EDC4, NCKAP5L, WDR44, TMEM134, ATAT1, CDIP1, SNAPIN, CDK16, PIK3CG, UBE2E3, AP1S1, LTBP1, DYRK1A, TOR1AIP1, VASP, ALDOA, TESK2, PPFIA1, HTATSF1, SPAST, FMNL2, NPR3, PDE5A, TDRP, TMEM9, CALCOCO1, PAXX, SLA2, RABL6, GMPR2, CDC42EP3, JAK3, STUM, RAB11FIP2, CSNK1G1, PLXDC2, PTGER4, THRAP3, PNKP, PDZD8, ATXN2, PEAK1, CPEB4, ESAM, NEXN, ECM2, SMAP2, SLCO4C1, GLCCI1, ABCF1, APBA2, MYADM, PSMD1, DLD, EIF4EBP1, P2RX1, DENND4A, IGFBP1, YBX1, EFR3A, ABL2, ZNF181, PRKAA1, PEAR1, YWHAZ, CCDC25, SLC39A7, HBB, KALRN, FASN, P2RY1, RABEP1, PGRMC1, SLC16A7, TSC22D3, MIEF1, CYB5R3, SPRED2, FRYL, SHROOM4, SCAMP2, ANKRD54, DCLK2, STARD3NL, TUBB1, EIF4G1, TNIP1, RAB12, CHRAC1, PI4KA, LRCH4, LATS1, PDLIM1, UROS, HERC1, STOML2, SMCR8, PPBP, RNF25, LSR, HUWE1, PHKA2, STK10, CKAP5, PPP2R5A, HYCC1, AHNAK, PARP10, ARHGAP35, FLI1, TPM1, PPP1R11, WASHC2C, SLK, GIGYF1, EIF3B, GRIPAP1, SLC12A6, TP53RK, GGA3, C1orf198, TMUB1, NNT, PCYT1A, PRKG1, IKBKB, MBOAT2, DNAJB2, AP4E1, SEC16A, PANK2
Column: 41598_2020_68379_MOESM1_ESM.xlsx-C2-3_P2-6_Phospho-proteome-Gene
Caption: 3,917 (C2, P2,6), 3,859 (C3, P3,4), and 1,957 (C4, P7) unique proteins (Suppl. Datafile **S1**)  Datafile S1

Genes (1935): VPS11, PAPSS1, GCDH, PRDX3, BLVRB, ANXA11, EIF4G3, UBXN4, ARL6IP5, KARS1, SOD1, HDGF, PITHD1, CAPZA2, OAS3, ATG5, DPP7, TWF1, FAHD1, TSPAN18, ITPA, ACAT2, SCRN3, GSTM2, RAB6B, RABGGTB, YWHAQ, ARFGAP3, USP47, MDH1, GSK3A, VCL, MACF1, SLFN14, COPS6, DMAC2L, SHMT2, TF, TRAPPC8, VPS51, G3BP1, THEM6, C1orf50, RABGGTA, MGLL, SPAST, SKIC2, DLG1, ARHGDIA, VPS13A, MYDGF, STOML2, SEPTIN5, SNX4, BZW1, ACAD9, SRI, LOXL3, PSAP, GUCY1A1, PPP1R3D, SSBP1, CC2D1A, LIMA1, CUL5, MOB2, WDFY1, DUSP28, EIF3F, TREML1, ARCN1, RPS12, DLAT, DCD, SMYD3, TBC1D23, PEPD, MFSD6, REEP5, SUSD1, SIRT2, COG4, NT5C, ARHGEF2, MEMO1, HTT, PROSER2, MINDY1, MOB4, MOB3C, GRB2, COPA, RAB4A, CRACD, PPME1, NIPSNAP2, ATP6AP1, PSMC2, PSMD14, ARPC1A, GATM, AUP1, TIMP1, TMEM163, SERPINA3, PSMA4, SLC25A20, NME7, TMA7, STAM2, NT5C2, CCT6A, TTC38, FKBP2, PDCD5, PLCB4, UQCRQ, EIF2A, INPP5A, SERPINA6, MICAL3, PDLIM5, LYPLA1, SCYL2, CTPS1, NDUFA5, GSTM3, EMC1, VAMP7, SOD2, TRIM4, TRAF6, DECR2, RAB5B, MLKL, ZW10, DSTN, TPP2, USP14, MICOS13, HACD4, ACADS, RELA, VAPB, FGB, SHPK, HUWE1, PDE2A, RABGAP1L, DENR, RAB11FIP3, HRG, CAPZA1, CUL3, UQCRC1, MPL, EIF2S2, LYPLAL1, ACADM, MSRA, BRK1, SDF2, PIP4P1, PSMB3, EXOC8, EXOC3, SKIC8, JPT2, APCS, CHORDC1, CD40LG, NAP1L4, FAM114A2, MTHFD1, HSDL1, SELP, FKBP5, PCMT1, PSMC6, F11R, COPS2, HECTD3, TXNRD1, HS1BP3, IFI35, C3, KSR1, IGFBP3, HNRNPK, HEXB, HYI, MAP2K3, LSM2, LAMTOR2, ATL3, OXR1, IAH1, COPB1, EIF3G, NCLN, COPS7A, PDE5A, RAP1A, SPTA1, HDHD3, PLIN3, SERPINC1, DGKA, ST3GAL6, SACM1L, FTH1, IFT27, PPM1L, CHMP5, PPP4R1, SCAMP3, HPS1, STK39, RAB27B, MTPN, ITGA5, STX8, SLC3A2, PPCS, PURA, REPS2, FASTKD4, ITGB3, EIF4G1, RGS18, SRPRB, SQOR, PDXP, PAICS, ATP5F1C, ARMCX3, NFU1, NDUFS3, OGA, SEPTIN9, NUTF2, ITIH4, PPA2, AP3S1, STAT2, CIAPIN1, EIF2AK2, EI24, IDH3A, VPS53, EIF4E, NAGK, PRXL2B, BNIP1, ACOT8, ANKMY2, XPO1, PSMD9, ADO, PLEKHO1, PSME2, MICU1, LRRC57, HIBCH, GART, TMX1, PDIA6, EEFSEC, PTGS1, DPP3, SFT2D2, HSPB1, TUBGCP2, OPHN1, DOK1, JAK3, SPTLC1, APOE, KATNAL1, GTPBP2, WDR13, SPARC, ITSN2, PPP2R5E, TEC, NUBP2, UBE2H, TSPAN9, TUBGCP3, FXR1, TMEM41B, TACC3, STUB1, TMEM11, CHMP1A, ERAP1, BDH1, DIABLO, PFKL, NBAS, C1orf198, CPOX, TBC1D5, RBP4, APOA1, WASF1, LPP, MRI1, COMT, PDGFA, ZFAND2B, ZFAND1, GOT1, MTCH2, RUVBL1, CNOT1, TMT1A, SLC9A9, PEA15, CD36, FCER1G, PMPCA, ARHGEF12, EIF4B, CRKL, ROCK2, SFXN1, CD63, CORO1C, EIF2S1, PLXNB3, PMVK, AFG3L2, PEX14, AMBP, BCL2L1, ASRGL1, LY6G6F, MPIG6B, RABGEF1, OSBP, UBE2M, APOC3, ZNF185, ABRACL, PKHD1L1, ATG7, ENOSF1, SERPINF2, GSTO1, ARPC5L, MIEF1, GPD2, IDE, DUT, QSOX1, NDUFB9, MTMR9, STRN3, RAB31, DUSP23, AP2A2, NDUFB11, NEDD8, NME4, PDIA5, DNAJC11, BLVRA, DTD1, FIBP, TPD52L2, DHCR7, IKBIP, PCCA, SUCLA2, OGDH, DYNLL2, AK3, DCTN1, TANGO2, FAF1, BZW2, NDUFB4, GATD3, ACY1, PSMA2, RHOF, NAMPT, ITGB5, LAMTOR5, TESC, DHX29, CRADD, RAB21, EEF2, ATP6V0A2, ADAM9, NBEAL2, MTCH1, CAVIN2, TUFM, MAT2B, RHBDF2, AIDA, TYMP, ARFGEF1, CCDC22, ADPRS, TIMCC, ITSN1, MYCT1, EPB42, CXCL12, GLRX3, TKFC, NRGN, ATP5IF1, EIF3E, FARSB, CD151, SERPINF1, HGD, HDHD2, ELOB, PPP1R7, LIMD1, PRPSAP1, C1QC, ABCF1, DGKG, CFL1, SH3BGRL3, PGRMC2, APP, DNAJC19, COPG2, CDC37, AHSA1, APOBR, PTPN7, NME3, CYB5R1, RTN1, SEC16A, UQCRB, RIPOR2, PACS2, NCK2, LSM3, RIPK1, SFXN3, NDUFS5, LRRC40, TOMM70, RPE, SMTN, TAB1, STIM1, TRAPPC4, TMEM63A, GSK3B, UBAC2, VPS50, MAP2K1, GAPVD1, STON2, MSN, PITRM1, MTM1, VPS52, NHERF1, CST3, APOC1, TXNDC17, SLC25A24, PCCB, ORAI1, PA2G4, STEAP3, PDLIM7, GTPBP1, DHRS7B, GGCT, TBCE, HSD17B4, PGM2, PIH1D1, CLDN3, PRKAR1A, VPS26B, GATD1, MCTS1, SAMM50, ITGA2B, SAXO6, UBA3, IRGQ, DCTN6, F5, AP2S1, ITIH2, COTL1, TSN, ARMC6, ATG12, REXO2, ATP6V1G1, RAB7A, GFUS, STT3B, TSTD1, LYPLA2, ACOX1, S100A4, GALK2, PPP1R3E, COPE, CLIC1, SEC13, LANCL1, OTUB1, ITGA6, EPS15, ARPC1B, NDUFA9, PSMD2, PF4V1, PCTP, VPS13C, CUL2, PPP2CA, DOCK10, TUBB1, RASGRP2, CSRP1, APOH, PSMC4, LRPPRC, ABHD10, PRKCA, COPZ1, FKBP15, CMIP, NAP1L1, TAGLN2, BID, PDLIM1, DDB1, RARS1, VPS25, ACOT9, GSTK1, UFL1, GAK, GPS1, PSMF1, NRAS, SNX30, RAP2B, PTK2B, MBLAC2, MYL6B, TSG101, ARHGEF7, RABGAP1, MT-CO2, FERMT3, ACTBL2, GGH, FN3KRP, ABTB3, PARD3, ZC3HAV1, PRDX4, ARL8B, DCTN3, C2CD2L, ACSS2, NEMF, ALDH18A1, CFL2, GMPPB, MOGS, UXS1, CD58, NDUFB7, RANBP1, ECI1, FKBP1A, BIRC6, DYNLL1, LSM6, CSK, RPN2, ATOX1, UMPS, EMC2, DBN1, DCAF7, KPNB1, MVD, VPS28, DAB2, AP1B1, SPN, CTPS2, FSTL1, TMEM43, IMMT, LAMTOR3, PACS1, TMED10, SIRT5, DNAJC13, GRIPAP1, ENOPH1, TP53I3, NID1, GBF1, PGP, FAM120A, PRPSAP2, CHUK, ACTN1, APOD, TBCB, STX6, HSD17B10, FDPS, MYO9B, KIAA0513, PSMB1, LYZ, IST1, M6PR, PFDN6, AIFM1, EML4, TIMM44, ENO1, GLRX5, ETFB, YOD1, COXFA4, TTC1, SCCPDH, SURF4, AGPS, DNPEP, ARHGDIB, DIPK2A, TTLL12, NAPG, DOCK7, SAA4, PURB, ABCD3, CACYBP, EIF2B3, UBA5, GOT2, C7, EPDR1, L3HYPDH, PON1, COPS8, RSU1, PSMD8, CYB5R3, MANF, OVCA2, PDHX, SLAIN2, PNP, HTATIP2, SERPINH1, EIF3D, KHK, PIN1, EHD1, PDCD6, IRF3, ZMPSTE24, OCIAD1, JAM3, PBDC1, LASP1, PTPN23, NDUFS4, CHCHD3, PAAF1, SSR3, UNC45A, STRN, TRAPPC12, NDUFC2, FAF2, CCDC47, BOLA2, RNF31, MYADM, CP, YWHAZ, EPHX2, WASF2, RPIA, ACAP1, SZRD1, PSMD5, CRAT, KGD4, DCUN1D1, OTUD6B, PRUNE1, CLIP2, SH3KBP1, LRRC32, LARP1, FDXR, ST6GAL1, EIF3H, RIPOR3, HNRNPF, NUDC, STXBP1, WDR37, TIMM13, TSPAN15, PDP1, PPP3CB, SPP2, APMAP, OLA1, ESYT1, PSMA1, TPI1, SESTD1, AIP, RFLNB, TMED8, ORM2, EGF, TBXAS1, DERA, RO60, ZPR1, GRK5, CLCN4, RAB2A, HINT1, ASAP1, OXSR1, ACAD8, SORD, VAC14, ARHGAP4, LRRFIP2, APRT, ATP2C1, MPP1, CTNND1, SNAP23, PRKAR2A, KRAS, PFDN4, PRTFDC1, ATP5F1D, MYCBP, CASP7, FBLN5, UQCRC2, OPLAH, MICAL1, DCTN2, SYNCRIP, DCPH1, ENDOD1, GUSB, COX6C, UBXN1, COPS4, GNS, CDS2, TMED2, GSN, PSMC3, FNTA, CMTM5, PLEK, CTSA, RELCH, SURF1, COX5B, JAK2, ARL3, PNKD, TMX3, S100A6, ENPP4, NDUFV2, PREB, CIRBP, CD55, TIMP3, ATP5MG, ATG3, RALB, TBC1D22A, UBAP2L, ASL, PPP1CA, PAWR, NPC2, SIDT1, ADH5, AIMP1, DCTD, SLC16A3, SAR1A, EEF1G, QDPR, MAGT1, GET3, CD84, PSMB9, TBC1D15, MAN1A1, HSD17B12, APPL1, TIMM50, VPS33B, MIA3, TPD52, AGPAT1, RABEP1, PSMB4, RENBP, ARHGAP6, SLA2, PTBP1, USO1, WDR11, F8A1, IL18, TGFB1I1, NEK9, ERO1B, CD2AP, UFM1, PPIP5K2, SLC44A2, PGM3, IDH2, CAPZB, NNT, SEC24C, LMAN2, SERPINE1, RASA1, EIF2B2, ABCD1, COASY, RAB4B, RAE1, HTRA2, SDF2L1, ARPC2, RTN4, HEBP1, DCXR, ARHGAP25, TOR4A, HIBADH, ANXA3, TXN, TTYH3, RAB12, CISD2, UBA1, ACOT7, CMPK1, PNPT1, ITIH1, FLOT1, PGM1, ATP5F1B, IKBKB, MLYCD, LARS1, LCMT1, DUSP3, RHOT2, UGGT1, ACSBG1, PPP1CB, SGTA, FNBP1L, RPN1, CNST, CNPY3, ACO1, F2, MAPRE2, ARMC8, CCS, APPL2, FHL1, UFD1, ATP6V1D, IDH3B, TMED9, TOLLIP, CORO1A, HEATR5B, STK24, GNB4, COPS7B, CAT, RGS10, ABCC4, EXOC1, DNAJB11, GNB5, FAM177A1, CSNK2B, HAGH, FGFR1OP2, CRYZL1, ALG5, PDCD10, BSG, GUK1, CLEC11A, NIBAN1, GMIP, VEGFC, TRIM21, PSMD4, RPS2, ANKS1A, EIF2B1, IARS2, GOLPH3, SH3PXD2A, ALDH16A1, PGRMC1, CNPY2, EIF4G2, UGP2, YWHAE, B2M, PPP1R21, EIF3K, CDV3, FAM162A, AGAP2, FN1, FAH, LGALS12, NDUFB5, DNPH1, EEF1B2, CUL4B, VAMP8, COLGALT1, VTN, VAV1, CNDP2, TRAPPC5, STK38, AASDHPPT, VDAC1, WDR1, GOSR2, HSD17B8, ATP5ME, ECHS1, RAB18, BECN1, PDK3, AP2A1, GRAP2, ME1, RABL3, UNC13D, SMS, STAT6, CCL5, NCK1, VPS4B, PPM1A, PPP6R1, HSD17B11, TRAFD1, ARL6IP1, DTX3L, BANF1, CCDC9B, MBP, RGL2, PTPN1, HSPA4, LRRFIP1, SCAMP2, TGOLN2, CPXM1, BAX, MAVS, TMED4, GHDC, ACYP1, NARS1, IVD, SEC61B, WIPF1, STK10, NCKAP1, YWHAG, CLCN7, VMA22, CORO7, ARPC3, EIF3A, STK3, NAPA, SVIL, DNM1L, SH3BGRL2, TCP1, AMDHD2, ACADSB, MICALL2, DBNL, RAN, FN3K, RTCB, ACADVL, ACP1, PCNP, GOLGB1, WARS1, GC, PDGFB, FYCO1, DENND2C, LAMTOR1, STK4, CERS2, CPPED1, TRAPPC6B, PSMB6, TMEM40, TM9SF2, CDKN2D, BKGD, PIP4K2B, STRAP, VAPA, EIF3B, TFAM, PSMB10, INPP5B, SLC25A3, ATP6V0D1, CD109, YWHAB, PRKCQ, TM9SF3, CARS2, PARK7, RDX, S100A8, CCT2, SCFD2, ECH1, NCKIPSD, PPIL1, ADD3, LAMP1, MRPL12, AP1S1, ALDH9A1, KCNK6, LCP2, TRIM56, TAPBP, CTSW, DOK2, F13A1, RP2, RILP, IMPA1, ANGPT1, DGLUCY, P4HB, TMEM263, STIP1, ATP13A1, HARS1, SRGN, PDHB, RARRES2, VTI1B, AK1, PTK7, SH3BGRL, DCTN4, XPO7, UBE2F, ARHGAP17, TDRP, G3BP2, PLOD1, PLCB3, IDH1, CFB, VASP, ACSL1, PSMD13, RTN2, TXNDC5, EIF5, IRAK4, ATP5PF, TRIP10, FAM107B, PCYOX1L, ABHD11, CXorf38, MAP2K2, MADD, ACLY, ANKFY1, SDC4, SMAP2, SYTL4, UBAC1, CCDC93, PIK3R6, KRT1, PEF1, GMFG, CYC1, ANKRD28, SCAMP1, DARS2, RDH14, CPT1A, ERMP1, INPP4B, NSFL1C, PTPN12, SNX12, ARHGAP1, TPMT, SNX9, NECTIN2, ZNRF2, RHOT1, UROD, ERLIN2, ATE1, C2, PPP2R5A, FHL3, PLXDC2, EIF6, TBC1D10B, ACO2, C11orf68, ANXA1, GAS2L1, RALBP1, SNX17, PSMB2, ATP5PO, CRTAP, FLII, FSCN1, PFDN1, ABCB6, METTL26, PSMD11, NDUFA6, NDUFS7, EML2, AHCYL2, GOSR1, PROS1, BCAP29, C4BPA, HPSE, TMED5, COX7A2, BLOC1S1, ALDOA, TRAPPC11, EIF4H, ANXA6, FKBP3, DNAJC10, GLO1, HPX, COPS3, ATL1, DUSP22, SIPA1, AKAP19, ARPC4, GPX4, SDHA, TXNDC12, PSMA6, PGD, EXOC3L2, C7orf25, PPBP, AHCYL1, COPB2, UBE2V2, HIKESHI, TUBB6, BANK1, EPS15L1, MCU, OSTF1, GGACT, LAMA4, FADD, ACP2, NDUFA8, AP1S2, STX11, ACTN4, PRKAR1B, EIF2B5, MTAP, SPTAN1, LAT2, TGFBI, STXBP2, RGCC, MAP4, ABCB7, CTSC, PLPBP, FKBP4, HACL2, HCLS1, PTGES3, UQCRH, PREP, XYLT2, DENND4C, CRYL1, PPP6R3, CSNK2A2, PRDX6, ESAM, PFAS, BABAM1, BAG5, SCYL1, DYNC1LI1, SHOC2, RABEP2, LRRC8D, CLEC1B, PRKCD, ADPRH, ATP6V1H, GYG1, CFI, C1orf116, ECPAS, KPNA3, ATP1B3, FAM89B, TBC1D9B, CSDE1, PAPSS2, ITPRID2, SERPINE2, ATP5F1A, TARDBP, PFKM, VPS45, ABHD16A, RTCA, LRMDA, TRAPPC9, SEMA4D, ATP2A2, GLS, RPS3, PCK2, ACTR2, PTPRA, VPS29, PTPN18, AFAP1, UBXN6, PSMD7, PSME1, TBCA, GP9, HGS, P2RX1, ITGA2, SEC24D, PPA1, C17orf75, STRIP1, VPS33A, PPAT, PAFAH1B3, LGALS8, ACOT13, CYBC1, CHMP2B, DDX1, ICAM2, C5, SIAE, DNAJC7, TRIM58, SERPINB6, SAMD14, CCDC91, FABP5, GIT1, STX16, TRAPPC3, CDC50A, LMAN1, SKIC3, TRIOBP, GMPPA, TSPAN32, CSE1L, CCT8, ASAH1, EXOC3L4, CAMK2G, SAR1B, FOCAD, NIT2, EPHX1, GSTP1, SEC23IP, UBE3C, EXOC4, PICALM, MVP, IGFALS, PLCG2, CPB2, WDR44, MAN2A2, DOK3, SLC9A1, PFDN2, NLRX1, GBE1, ACAT1, PCYT2, PLAA, EIPR1, HADHA, STXBP3, ABHD14B, DNAJC16, HSPE1, RNF213, ALDH5A1, MAP4K2, C1QBP, SELENOP, SNX2, EEF1D, A1BG, IL6ST, CCN2, RAB33A, DBT, C8B, RIN3, MIF4GD, VPS4A, TEX264, AP3D1, ITGB1, EFR3A, CAST, GORASP2, RAPGEF2, NDUFA10, FAM3C, PDAP1, UBE2K, PSMD10, NANS, CC2D1B, RAD23B, MAN2C1, CAPN2, CHMP1B, FHL2, STX12, ALAD, CALU, FBXO7, MYCBP2, CRLF3, NDUFB10, CLU, DNAJB2, CHMP2A, TARS1, SERPIND1, G6PD, ANXA5, STK26, TRIP6, LZIC, LGALS3BP, PFN1, IGBP1, PLGRKT, ALDH6A1, CLTC, TIPRL, PSMB8, ARL8A, TTC7B, RTRAF, AFM, UCHL3, HIF1AN, LRCH4, DLST, USP5, CCT7, DNAJC9, CALR, GMPR, IPO7, LRRC59, NKIRAS2, AP1G2, COPS5, CLEC3B, ATP6V1C1, DAPP1, PRKAR2B, ALOX12, PRKCB, STX4, PLA2G4A, STX7, APOA4, AGL, ECE1, TALDO1, OTULIN, SH3GLB2, ARHGEF1, C8orf82, AGK, ACSL3, UBE4A, SCFD1, CCDC43, STAMBP, ETF1, VIL1, VWA5A, EXOC2, RAB3GAP1, GNL1, SAV1, MESD, IKBKG, ANXA4, FUT8, PARVG, PPP1R9B, NUCB2, TC2N, FLOT2, MDP1, LMNA, PLXNB2, STAT1, CARS1, C8A, WIPI1, NDUFS1, MON2, FRYL, PRPS2, MCCC2, FARSA, PF4, ACSS1, APOOL, MTURN, EPRS1, STX5, DECR1, GUCY1B1, DNAJA1, EIF3L, NHLRC2, COX4I1, LTA4H, DENND3, EMD, NCKAP1L, HPR, ATIC, GCLM, ALDH4A1, TTC27, PHB1, SSR1, SEC22B, RDH13, ATP11B, PDCD6IP, RAB5C, CD47, ADAM10, BCAS3, TSPAN14, KNG1, CD5L, SLC25A12, STRN4, ERP44, ATP6V0A1, PSMA3, AHSG, HP, TBC1D20, LAP3, EHD4, LEMD2, GNAZ, GP1BB, GSR, CLINT1, FYB1, SERPING1, SPHK1, PTPA, SUCLG2, SH3BP1, DARS1, AP1G1, LAMC1, NCSTN, C1QB, PGLS, CKAP5, PRMT5, MAPRE1, CNP, TMCO1, MAP3K7, TOM1L2, ACAA1, SLC25A1, IPO9, ARPC5, TAP1, LETM1, SULT1A3, GDI1, TSLIG3C, NAE1, EXOC5, ITGAV, TBC1D13, CPN1, STAM, EIF3M, ANO6, PHKG2, LXN, MAP2K4, TSNAX, CHP1, KPNA6, SCARF1, PRDX2, ARRDC1, COG2, CTTN, KPNA4, BCR, NDUFA13, ACSL4, SBDS, ASMTL, NUDT2, AP2B1, LSS, TRIM25, RNPEP, PTGIR, ANO10, DTYMK, FER, NRBP1, PGM2L1, RHEB, F12, TNPO3, ARFGAP2, CPT2, NUDT5, CAPN7, PAXX, PSMA5, CHID1, PPP2CB, CPNE1, CCT4, PLEKHO2, COG6, SPRYD7, EIF5B, BPNT1, STT3A, WASHC3, GLOD4, SLC44A1, ENSA, HLA-E, ETHE1, MPP7, LACTB2, SAMD9, HPRT1, PDZD8, GPX1, UBA6, NDUFV1, CALCOCO1, SARS2, NGLY1, ATP6V1A, ESD, GLG1, ACSL5, SERPINA4, GALK1, ITIH3, PPP1R18, BABAM2, RAB6A, LSM12, ETFA, SEC31A, METAP1, LUM, HYCC1, YARS1, DLD, RPAP3, CHMP6, GMPS, DDOST, CD226, AHCY, AP2M1, EXOC7, TBL2, PAFAH1B1, MMP1, GP1BA, PYGB, GALT, MTMR12, RHOA, NAXD, NAPRT, DDI2, PFDN5, DHRS7, CA1, ARHGAP21, SPART, STRIP2, RALA, NEXN, ATP5PD, BROX, CA2, NAA15, VDAC3, ACBD3, OSGEP, AAMDC, DAZAP1, SPCS2, CARMIL1, LDLRAP1, CZIB, POGLUT1, TWF2, IRAG2, VAV3, SIKE1, MPI, RPLP2, RAB5A, PPM1F, PSTPIP2, SEC62, SH3GLB1, BDNF, EIF3J, PCSK6, H4C1, MAT2A, NENF, THTPA, UBE2V1, PSMD3, BAG6, ESYT2, SLC25A13, CS, PPP6C, EHBP1, ETFDH, APOA2, COX5A, HYOU1, MLC1, CEP131, GCA, PFKP, TAPT1, OCRL, CAD, NDUFB3, AIMP2, SKP1, PTPN11, UBE2I, CHMP4A, NME1, HINT2, RPS28, SCP2, COPG1, STARD3NL, B3GAT3, EHBP1L1, GANAB, ISYNA1, NDUFS2, PTTG1IP, SYNRG, CAMLG, SHMT1, AK2, SLC25A11, PITPNC1, VPS36, GSS, PNPLA6, CLCN3, MIF, VPS37B, EFNB1, RTN3, SUCLG1, ORM1, PRDX5, EMC8, FGG, PAIP1, PYM1, ADRM1, DCTN5, SNF8, DNAJA2, EFEMP1, RBM5, LCP1, SERPINA5, MAP1S, GOLIM4, IRAG1, RUVBL2, GP6, PSMB7, MTHFS, NMNAT3, ERLIN1, KTN1, NQO2, C8G, MPRIP, DLGAP4, CLIC4, TXNL1, TOMM40, SCRN1, MON1B, BCAP31, MYL4, XPOT, RAB1A, RABL6, TPP1, UFC1, ME2, RAB2B, FKBP8, MYL9, GPD1L, SKAP2, LACTB, PIP4P2, PSMD6, GPI, ATP2A3, BLMH, MLEC, PYGL, CTSD, PIK3CG, OPA1, GP5, REPS1, ARFGEF2, OPTN, LGALS1, WASF3, SPTB, PKP2, GIPC3, CARD9, SLC4A2, ILK, RPS16, CUTA, PEAR1, SERPINA7, LRRC47, PHB2, APAF1, PPOX, NIT1, RNASEL, EHHADH, TRAP1, ZYX, PTGR1, COMMD3, EXOC6B, TOR1AIP2, P3H1, SPCS3, FECH, VDAC2, HEBP2, VKORC1L1, BORCS5, PEBP1, SNX3, TST, TMED7, YKT6, CRK, PGK1, HDAC6, VTA1, LGALSL, HSPA9, DAG1, C2CD5, PIP5K1C, ACVR1, SLC4A1, ADSL, TRAF2, SMAP1, PSMD1, NUCB1, GCC1, AGT, LBR, ZC3HAV1L, CYCS, VCPIP1, DNAJB1, UBE2O, DIS3L2, HM13, UBL4A, RIT1, CCDC6, SNAP29, COX6B1, RBCK1, GRB10, SPR, KLKB1, PTPRC, OSBPL8, ECM1, VAT1, GMPR2, PRRC1, SUGT1, CD9, MTDH, PPP1R12C, PPP5C, RFTN1, MAN2A1, PRRC2C, SYAP1, VWF, PRDX1, DNAJC3, ATP5PB, EML3, SDSL
Column: 41598_2020_68379_MOESM1_ESM.xlsx-C4_P7_Global_proteome-Gene
Caption: 3,917 (C2, P2,6), 3,859 (C3, P3,4), and 1,957 (C4, P7) unique proteins (Suppl. Datafile **S1**)  Datafile S1

Paper: PMC7347634 (part 2 of 3)
